Paper: PMC11212638
Source: Rummagene, which extracts columns of genes from supplementary tables. Genes are given as human symbols even where the study used another organism, and not in the table's order.

Column: biolopen-13-060412-TableS1.xlsx-log2FC-Unnamed_0; biolopen-13-060412-TableS1.xlsx--log_pvalue_binned-Unnamed_0; biolopen-13-060412-TableS1.xlsx-pvalues_CD34-Unnamed_0
Genes (23): VPS36 CHMP7 CHMP4A CHMP1A VPS37C TSG101 CHMP4B CHMP2A SNF8 CHMP6 CHMP3 VPS37D CHMP5 VPS37B STAM VPS25 CHMP1B VPS28 STAM2 VPS37A CHMP2B HGS CHMP4C
